Gene lists read by software from the paper's tables and supplementary files (Rummagene). Names were converted to human gene symbols, whatever the organism studied; row order is not kept.

Genes (2099): ARL3, NETO2, NR2F2, PFKM, KIF1C, GLE1, DLX1, THOC7, PLSCR4, GULP1, GCLM, RALA, CLIC3, SMCO4, PDZD7, CHRM4, EHBP1, SRPX, ING5, LGALS4, SVIP, NYAP1, DSCAML1, KCTD15, MRPS35, SLC48A1, FBXL15, SLC35E3, OXTR, SALL3, VDAC1, SEC16B, TBC1D12, ARPP19, SLC6A1, DUSP19, SDHB, NTRK2, ZBTB8B, PKIA, HEBP1, CDC16, TAGLN, RFC4, PPP1CC, IKZF4, CCDC18, CKS1B, SCAMP5, RPL8, MSL3, DRC5, LRRN1, CCDC90B, AKAP12, TNS1, B4GALNT2, GPR61, NARF, DTD1, SLC12A5, SLC22A3, CCDC166, TMEM242, NDUFS5, BCAS2, SLC29A4, S100A6, PRPF19, NDUFAB1, SOX18, TET1, ANKRD46, SMIM30, OTX1, APOB, RPS27L, TBX5, SLIT3, DUSP9, TNR, NHP2, NACAD, MAGIX, LYSMD1, HAGHL, DHX32, TTR, KCNA6, KIF11, CFAP68, EVX1, HTR1A, CCDC34, CDO1, TMEM150C, GREB1, GPX4, FAM181B, EEF1D, RAMP1, HNF4A, TJP1, BOK, KLC4, GXYLT1, LSM2, SUCLG1, LSM14A, WNT5B, ENOX2, PFDN2, RPS23, ARHGEF28, SCRN3, PLCD1, RPL23A, CNTN2, RAB3D, BEND5, KCNN1, LEO1, IFT57, PA2G4, NALF1, MAOA, SMAD9, RPS2, FAM78B, EMP2, RHOBTB3, RHEB, IRAK1BP1, SHC2, CLDN1, SYNM, HOXA7, CASS4, ALX4, WSB2, HCN4, MED9, RAB12, WWC2, EMC8, GAL3ST4, GLUL, ANP32E, PSD, L3HYPDH, MAG, NEK7, HOXB6, RILPL1, CAMSAP2, OSR1, MORN2, IQSEC3, NUCLEOLIN, LRFN1, WIF1, FAM163B, CHRM1, DRP2, ACAA2, CBLN4, RBP4, JPH4, ABCG4, PPL, RTCB, TRMT112, NANP, DDAH2, NACC2, SULT1A2, FBLN1, GIPC1, KISS1R, RGS5, ANKS1B, IDS, LHX1, C11orf87, RPL18A, AK3, CCDC3, BCL7C, UBE2E3, RASSF10, ARHGAP12, MYRIP, GGN, DPPA2, ZCRB1, YWHAQ, SLC32A1, TRIM37, ANKRD40, MPDZ, CAV2, DIO2, UBXN1, HSF2, RFTN2, CUL4A, PCLAF, SMIM13, GMNN, PGGT1B, CX3CR1, SATB2, IFT20, TMEM64, TBC1D16, CCL28, NPAS3, BRI3, ZCCHC24, SERBP1, C1orf53, C5orf24, HSBP1, ZNF32, CDH23, MAPK8IP1, PHYHIP, GPR158, NADK2, ACOT6, TCHH, PABPC1, ANP32A, BAIAP2L1, APBB1, VGLL3, VASH1, LMOD1, CSNK1G2, NRAS, MACROD1, DYNC1LI2, C1QTNF7, PCCB, CRYM, GLRX5, SAMM50, UBA52, MRPS31, GNG11, AMOTL1, KCTD17, NKD1, CTNNA1, POLR2M, CHST1, SNPH, MAPK3, NR2F1, SLC26A8, TSPAN17, SRI, GPR27, HLF, RPL10A, GMFB, HOXD1, GYG1, ULK2, SMIM10L2A, CCDC71, VGF, DNAJB14, GID4, SPRYD7, ATP5F1A, TRIP13, LSAMP, RPL28, GDF10, FAM241B, ASIC1, PJA1, DNAJC9, RAB30, GNG2, VDAC3, ZBTB41, SFRP5, PPP1R3E, RBBP7, EIF3M, AHNAK, CCDC184, KCNJ6, CCDC8, RORB, GGA2, WIPI1, CDH17, RPL7, CNN3, EIF2B1, OARD1, EIF3F, G0S2, GOLT1A, CTNNBIP1, DSP, KLF14, DMBX1, CYB5D1, ZBTB7C, IPMK, TDRD6, NDN, CXXC4, CYB5R3, ARHGAP20, CADM3, MME, DOC2B, CHRM2, ADAMTS5, FKBP1A, MASTL, UBE2E2, HNRNPA1, SSBP3, PRDX1, STC2, ADORA1, P3H4, SLAMF8, MORF4L1, FGA, GNAL, SKIDA1, IRS4, TMEM256, ONECUT3, ALDH5A1, DEF8, CRYL1, ACTN4, CGNL1, ZHX1, SHANK1, AHR, ZEB1, KIF4A, ST8SIA3, RPL24, RALBP1, CCDC160, AHCYL1, PPP2R2C, LINGO1, CCNG1, STAC2, HOXA5, KCNH2, CFAP45, PTGR2, BCKDHB, DUSP3, NR5A1, TSNAX, PHOSPHO2, BHLHE23, NDUFB8, MT2A, DCUN1D4, GABARAPL1, PM20D2, ADD3, DLG2, TSEN15, LHFPL4, STRAP, POLR1D, PRRX2, OST4, PNMA8B, SP9, WBP1, DACT3, POLR2F, ABLIM3, FTL, TMEFF2, PFDN4, GJA8, SNRPE, OLFML2A, PKIG, NUF2, SPHKAP, TSLIG2, DPYSL2, ACHE, SAC3D1, MRPS5, SPEF1, RORA, PURB, COA7, MXD4, MN1, DBNDD2, DMRTA2, EFNA5, AKAP7, GSTT1, ANP32B, RPS27A, RHOD, LRRC15, SLITRK5, CHAF1B, FIBCD1, MUC2, SCN1B, PBRM1, ZBTB14, ACO1, JADE1, ZNF664, PRICKLE1, SRR, RAB18, SEMA3D, WNT9A, PPCS, EEF2, NXT2, BAG2, MIF, PCDHAC1, CAPN3, SMIM1, RGMA, GC, OAZ1, CLCA1, CCDC68, FABP6, RPS18, PTPRN, CENPA, SLC25A53, CDK1, TPT1, DBI, PPARGC1A, FADS1, PRRX1, PLS1, CYTH3, CDHR2, TPRN, BHLHE22, MCM7, ILDR2, CRYZ, ELP6, ATP6V1G1, HPGDS, OTUD6B, POLR2L, ARHGEF12, MEP1A, MXRA7, SNUPN, DPYSL3, TMEM250, CDC42BPG, C1orf52, NANS, RNF144A, STX2, RIDA, FOXG1, HCFC1R1, HIPK3, CDKN3, ZSCAN18, RPL36, TULP2, SLC7A4, KCNMA1, TMEM107, CFAP36, FOXN4, HMGCS2, KIF5B, RAB34, NEGR1, TMSB4X, TBX1, KCNC2, FKBP3, STMN2, FOXQ1, LMCD1, PPFIA4, NDRG2, CDKN2C, PTPN11, LAGE3, LTA4H, ELFN2, PCDHAC2, RPL29, SPATS2, MYH14, ZNF518B, FABP1, GRIA1, EEF1B2, DOHH, MSRB3, C10orf71, MYCN, ALK, PEBP1, NOP10, CAMK2A, ZNF775, SMIM12, MMAB, JUP, LYRM7, APOC1, PRSS36, CDH4, AIMP1, LPAR1, PNMA3, MTAP, PRDM6, RPL22, PGM2L1, RPS6KA5, TRABD2B, CREBL2, EIF3L, GNAS, KPNB1, GFPT2, MSRA, BTBD3, SLC1A2, EPB41L3, FLNA, CA8, SLC2A4, MTX2, NAPEPLD, COX7C, NIM1K, CDH13, SRM, PEA15, C1orf198, NCAN, C5orf52, OSCP1, ATP5MC2, PSMD5, WDR45, PLLP, HDAC2, CCNB1, ALB, KIF26B, NPHP1, FEZ2, MSX1, CENPF, PITHD1, EIF3H, C14orf132, DCLK1, BHMT, ZIC4, RANGRF, PDCL3, RPS15A, LDHD, KCTD12, NDUFB5, PAFAH1B2, XPOT, CCL21, GPR88, MYOCD, DAP, APOA1, NSA2, ZNF706, RPP30, UQCR11, IMP3, OXCT1, SPTBN1, SHQ1, ADARB1, YES1, PIR, TSHZ2, COL6A5, RIPOR1, KIAA1143, GNA12, PREP, SPRYD4, MGP, SCRT2, TRMT10C, FMNL3, CAPN6, FIBIN, VSNL1, STUB1, MYO15B, PTOV1, DECR1, ASXL3, MRPL36, GP1BB, TUBB, IGFBP3, KCNA1, BAG4, RPP14, COX6C, RPLP0, METTL26, GATM, EEF1G, GAP43, FMO2, ECHS1, MYLIP, TCF24, KCNJ11, STON1, ARRB1, KRT80, RPL13, PPP1R14A, IL1B, CD24, SSPN, LANCL2, CENPB, GABRA4, DYNLL2, CUBN, C1QTNF5, TRIL, FLG2, GATA4, AKR7A2, PI15, RPL10, BEND6, RAI2, NANOS1, TMEM220, MB21D2, ARHGEF9, CTDSPL, EBF2, FAM13C, SPAG7, ZBTB12, AMACR, BIVM, MMD, IPO5, EN2, JMY, NUDT14, BMAL1, MAOB, PPA2, DPT, NHERF2, TP53INP2, MRPL42, AVPR1B, C12orf57, PRKAR1B, ATP5F1E, CDC37, FXYD1, CEP131, PAK1, PCBD1, FGB, GTF2A2, FANCB, NRXN2, ZNF438, SNRPA1, FRMD6, DDX50, WASF3, MRM3, COX7A2L, NSUN2, LARS2, UHMK1, CCNI, PRDM5, TOMM5, PEPD, GLIS1, HSD17B4, TP63, BANF1, EYA4, SNAI2, FBXO5, NTRK3, PAIP2, UQCC4, BRINP2, ELAVL2, DAAM1, ARL15, AKIRIN2, GNAI1, DNAI2, CLDN19, ETFB, SRD5A1, LUM, LRRN3, SPECC1L, PDLIM4, KCNA2, OGN, EAF2, TSPAN12, GGCT, C8orf58, NEK1, ENOPH1, STAU2, NDRG3, UBQLN2, SKOR1, RIC3, CLCA4, UBE2QL1, NEDD8, LRTM1, SOX3, UQCRH, TRIM45, RUFY4, TEAD2, SOWAHA, RASSF8, SOD2, PIK3R2, SURF2, TNN, CDCA7, ATP5IF1, DLGAP3, FXYD6, CLYBL, LRCH2, EIF4B, SALL4, PAK4, PTH1R, NUDT4, ECHDC1, SMYD1, COX6B2, PANX2, KAZALD1, NKD2, ARSI, WWC1, STMN1, OAZ2, HIPK2, GATAD1, DEPTOR, KIF13A, UBXN6, SYTL4, ZNF652, NPHS2, ZFP2, VPS36, MPV17L, GNG5, STK32A, RPL18, MRPL23, TTC32, BCAT1, NTN4, PCNP, MRPL18, AKIP1, KGD4, PIGP, CIMAP3, KLHL2, SIX3, EEF1A1, POU2AF3, LTC4S, ANXA6, EDNRB, SYN2, SCN8A, FUBP3, REPS2, ELOC, SPRY3, PCDH15, SOX4, ANXA3, TIMM17B, TMEM183A, FMO5, EML1, ASRGL1, SOX8, RAB23, ARX, MAPT, SPTBN2, MRPL51, COPZ2, KRT20, ARL6IP4, COL25A1, PAXX, TLN2, GSTK1, PIMREG, NAE1, LRAT, GABRE, GRIN2B, PLCE1, STARD8, IGFBP5, RNASEH1, FHL1, UNC45B, CHADL, CCDC186, TBCA, ERG, VAPB, HS3ST3A1, RHBDL3, FKBPL, MIOS, ITSN1, NDUFA5, NTNG1, BHLHA9, FERMT2, NF2, ASCL1, SETD7, ANKRD29, MUSTN1, LORICRIN, TPM2, LRRC8B, YBX1, EIF2A, FMO1, KCNJ8, OSGEP, GPR45, JPH3, DMBT1, RHOQ, PTPRT, PRSS35, CENPV, RPS9, DMRTB1, MSANTD1, RGS6, TCIM, EEIG2, EIF1, FBXO41, NOL3, FAM114A1, C15orf61, GABRA3, MUC21, CHRNB3, NHLRC2, SEPHS1, GAS6, NDUFAF8, UBXN2A, DPYD, TUBA1B, ME1, PDE1C, BEND4, PRDX5, CETN3, GCSH, RPS15, FUOM, CALD1, SV2A, HSPD1, MEP1B, PDLIM3, DES, FOXL1, EMC2, CISD3, NUDT15, RSPO3, PREX2, CISD1, FAM171A2, NET1, GLOD4, DACT1, ERICH2, RSU1, NDUFA1, AKNAD1, KLF12, HRK, ZG16, PIN4, RPS20, FERMT1, RTRAF, CNGA1, STUM, ARVCF, PRRG1, HMGCS1, EVA1A, KANK2, HOXD8, TTL, KLHL5, PPDPF, TMEM14A, HYPK, KPNA2, MMP24OS, IBA57, COPS6, RPS17, LDLRAD4, UPRT, GNL3L, RP1L1, BTBD10, CENPX, PYGM, PELI2, NAALADL1, MGST3, BMP7, TAF15, FABP4, BRINP1, AP2A2, UBA3, ARPC1A, SCOC, FGF7, VSX2, RAB2A, BCHE, SRP9, WNT2B, MIMS2, CLEC3B, AHSG, RACK1, RPL32, ATG12, FAM222A, STARD10, SNAP47, TBX2, RPS7, IL11RA, TPPP3, RPS21, MYPOP, LRRFIP2, HKDC1, GLYCTK, CLIP3, HSPA12A, CLTA, FAM76A, GMPR, COX7A2, ADRA1B, CCT6A, SYNPO, DPP6, KCND1, ESPNL, MAP1LC3B, TSHZ3, DUSP23, DTWD2, RPLP2, MAPRE2, IL1A, AASDHPPT, FTH1, QSER1, CDNF, CTSK, CCNA2, CDCA8, CCNYL1, B4GALT2, UBQLN1, GRIN3A, POU3F2, ACTG2, RPS25, COPS4, EID1, EIF1AX, FUNDC2, POLR2H, PPM1A, RFXAP, FGF11, PARVA, KIF20A, KIAA0408, RPL41, B3GALT5, CTBP1, METTL9, TCF21, MPC1, RPL11, CPT2, INSM2, TWSG1, AMBP, EDN3, JCAD, CHCHD2, FNTA, AMPH, SEL1L3, IGLON5, GNG12, DUOX2, KCNT1, BNC2, NXPH3, MORC4, KCNMB4, CNN1, TRIM44, CCDC91, MRPS33, SPTBN4, CHST2, PTGR1, CACNA1S, DIAPH1, DCDC2, ARRDC4, C11orf96, CRYZL1, MRGPRF, PURA, ERH, CD101, RAB4A, ZNF428, IFT46, BNIP2, TCAF2, CFAP184, MAB21L3, FBXW9, GPR153, CAMK2B, CDCA3, SMTNL2, CUL1, SALL2, ZDBF2, ATP5MC3, ADAT2, DPY30, SIVA1, MPST, RPL4, CDH16, TIMM8B, FZD2, COX17, NPC1L1, SCARA3, SUCLA2, TZMP1, CNGB1, RBP1, PRND, PRICKLE2, FAM50A, DDX3X, ZNF106, IMPDH1, CRYBG3, RPL38, SEC14L3, NT5C3B, TPM1, RABEP1, MFAP5, MAGED2, CPXM1, RHOJ, RPS13, TFDP2, NR4A2, SGF29, MAP7D3, LCA5L, RYR1, CRIP2, RPL23, H1-0, POLR3G, NICN1, GAMT, ASGR2, RBFOX3, ALG14, NCAPG, UFSP2, RPS6, PARK7, ALDH3A1, TPPP, CYB5B, IQGAP3, AFF2, TEX30, ZNF367, SNRNP25, PPP2CB, BTBD1, UQCC2, GLI2, MASP1, UQCC6, RPL36A, SPTB, RAP2A, FNDC10, HINT1, PRDX2, ADK, IPO11, RPL35A, EZR, BAG1, RHOBTB1, RNF208, UBE2A, RPS12, PNRC1, ACTC1, DCN, DISP3, BAD, HMGN1, AKT1S1, PFDN5, FBXL7, PGM5, TBX3, ENY2, FBXO32, SYNPO2L, MAP3K7, NCKAP1, TNS4, EFCC1, URI1, TOP2A, MAP3K20, SYBU, MDH1, HPGD, PALLD, NPM1, ANAPC11, BICC1, LSM8, CAVIN1, TXNDC17, C8orf82, PRDM13, DUT, CMBL, RPS16, DDX1, SOX11, LIN28A, RDM1, PEG3, RPL26, HPRT1, ZNF221, UNC80, EPHB2, PTP4A3, SEMA6C, RAN, CYB5A, PSMB5, RAD51AP1, CDC42EP5, CHMP2B, TWF1, ARHGAP29, GLO1, CKB, MVD, SFRP4, CSRP2, MID1IP1, TCTA, CSRNP3, PCDH10, MAGEE1, SMURF2, PCLO, IQGAP1, C1D, PCNX2, PLA2G12A, SELENOM, DNAL1, RAC3, KRT7, RUNX1T1, MBD3, MYO6, ADD2, KCNJ14, BAG5, GNG10, PRR35, CELF5, RPS26, SLAIN2, RPL27A, HIGD2A, CPNE8, VAMP3, RND2, PHACTR2, NPL, ANKRD50, SFR1, C1orf115, SH3D19, ABHD17A, SERF2, SYNPO2, MAGI2, SI, HCAR1, HSPA4, ALDH1L1, PRKRA, KIAA1755, HEG1, YAP1, RNF152, KCTD10, RPL12, MEOX1, PLK4, CTNNB1, PPP1R2, C11orf58, SMIM15, RCBTB2, NCBP2, IGFN1, ZIC5, EDF1, SDHAF1, ZNF185, EEF1AKMT4, TMEM106C, SGO2, ATOH8, SCN4B, ARHGEF25, SELENOP, CCL22, PDE8B, IFT43, TNIK, ACTA2, ZNF449, AP2S1, RNASEH2C, RIPPLY3, CDKL2, ATP5MF, TPRG1L, MYL9, PKP4, PPP1R3C, PAQR6, ACSS3, IGFBP4, EVX2, GREM2, SIX2, WWP1, LOXL1, STARD7, HNRNPAB, L2HGDH, RNF187, OLFML1, PALM3, C15orf40, COPS9, CAVIN3, NDUFA2, GDF6, RCAN3, SNN, KCNF1, AHCY, CAND1, PHLDA3, DPYSL5, MAPRE1, PKDREJ, SUDS3, EEF2K, HOMER3, EIF3E, DNAJB4, RPAP3, CCT4, NUDC, SCARA5, CPN2, CCDC124, RFK, CYGB, TIMM8A, ST8SIA2, COX20, ZNF354C, PDK2, FMN2, NRN1, TGFB3, HIGD1A, ABHD14A, HSDL2, ACAN, NRK, GIPC3, RBX1, MTURN, RAPGEFL1, NREP, FABP2, KIAA1549L, SCRN1, NEURL1B, TCEAL8, GLI1, MOBP, OAT, GPC3, RPL21, SMYD2, LMNTD1, CELF4, PCK1, PIGW, HADH, EPM2A, RPL6, HIBCH, TTK, NT5DC2, CLPP, GEMIN2, COL6A6, C2orf81, NPAS2, ARPIN, R3HCC1, CHD5, ADHFE1, VTI1B, RCAN2, COL17A1, DOK4, TRIB2, GRIN1, C18orf21, RRM1, PSMG3, MRPL14, COA6, NHSL1, PPP1CB, SLC25A4, ACYP2, KCNH5, PRDX6, ESRRB, PANK3, UTP6, CALML4, SMIM10L1, RCN1, PDCL, BCAS1, TRIM9, RRP15, PAQR4, ARMCX1, RPL37A, CD302, MRPS7, ESPN, FGF12, C9orf85, CALM3, SMARCA2, GPR173, CLMP, CALCOCO2, DAB2, HACD1, USP29, PF4, SPATS1, MFAP1, HACL1, IGDCC4, GAS7, RAVER2, SOCS5, ZHX3, AMER2, AFAP1L1, KNSTRN, DPH3, TRANK1, NEDD4, NRGN, UGDH, CMSS1, YAF2, ALPK3, SP8, FOXM1, SEC61B, WTIP, PLET1, SCP2, PRKCA, YBX3, TENM4, RPS8, LIX1L, SPOP, EVC, FAM149A, HOXA2, SAMD14, IDH3A, PYCR1, FRS3, IL33, TBX20, PITX2, RASL11B, CEP55, ACTR10, SERPINF1, TSLIG3B, CHRM3, TCAF1, GDI2, KCNS3, CRYBB3, ENDOU, CHGB, ATP5F1D, KLHL13, TUSC2, ZSCAN12, ADH7, RPS24, LSM11, SYNC, VHL, RPL5, RPS4X, MGME1, GPR137C, FAXC, CENPN, LCMT1, SHE, C1orf226, CRIP1, KLK8, TST, RPL15, PANK1, WDR46, EPHB1, ZBTB47, ATP5PF, S100G, RPL3, TCP1, CCDC149, TMOD2, PCSK6, FGF18, ALDH7A1, CHCHD6, PCOLCE2, KLC1, HIKESHI, RYK, GAS2L3, HMGN5, AR, HAGH, KRCC1, RPL7A, SP5, RWDD1, HS3ST4, ALDOC, SMIM7, RPL37, MYPN, NEBL, MIEN1, PPP1R14B, EPB41L2, ELAVL3, STARD4, SNRPG, SRL, SYTL5, CDHR5, PCDHB2, MAP1LC3A, LRFN5, EPAS1, TMEM151A, FMOD, SH3BGRL, ANLN, FRMPD3, BOD1, RBMX2, ZMYND11, PAH, ISCU, UPK3B, CHRDL1, NTF4, ISYNA1, ZDHHC2, AFG1L, NPM3, CAMK2N1, RMND5A, TACC1, SEZ6, RHOA, CENPL, CKAP2L, LRFN3, RPL31, CASKIN1, SAMD4A, BEX4, NUBPL, EFHD1, GIN1, RPS5, PHF24, CAGE1, MAF1, COX4I2, RPS3A, DENND5A, PNKD, MPP3, PRX, FILIP1, RNF146, NHS, PPHLN1, ALDOB, PITX1, BCKDK, C3orf70, TMEM184C, TUBG1, RPP38, TENM2, ATP23, PROX2, MAP4, VAX1, TMIE, MRPL43, ENHO, CDK5R2, ABCC9, SHC4, AURKB, SRP54, COL14A1, IGFBP6, GGACT, HECW2, MRPS27, CCNB2, CBR3, RGS7BP, LXN, ENDOG, MYO5A, PKNOX2, GAS1, GDE1, PABPC4L, KCNK10, SARM1, FAIM2, ONECUT2, ACY3, MAGEL2, RPS6KA3, TOMM7, EPHA10, ABAT, MAPK4, TNS3, ALDH2, EFS, HOXA4, MRPS10, RPRML, COMMD2, ZNF205, SAP18, NUDCD2, DMRT3, SESN1, PRNP, KIFAP3, SACK1D, HACE1, MCM6, DYNLT3, MIB1, TMCO1, DLX2, SMOC2, RAB40B, ARL13B, RERG, CPED1, ARL2BP, RASSF3, SLCO2B1, PRR16, SPOCK1, CHRNA4, PAPSS1, TMEM151B, COMMD10, GPN2, NUDT7, SHISA3, RPLP1, LMNA, MGLL, TSPYL4, POU4F2, FGF2, SMO, ATP5PD, DNAJC25, LRRC4B, HDAC11, SFXN1, RASL12, IL22RA1, SMDT1, CSDE1, TRIAP1, DTX4, ITGBL1, SLC6A17, CFAP20, C16orf96, PABPC4, DMAC1, TIMP2, SCRT1, KIF18B, ANAPC15, USE1, TRAK2, MTCH1, PPFIA3, OPCML, RPS11, TAF13, PDE10A, NDUFS6, PPIA, COX6A1, S100A1, UBL4A, GCSAM, PXMP4, TMEM126B, SPIRE1, CNPY2, GNG7, UFM1, RACGAP1, SNRPB2, PTPN4, SLC5A12, NTN3, MYH10, DIAPH3, RPL30, ALDH1A3, PGPEP1, MOCS2, MANEAL, LGI2, TMEM100, SLC24A2, GALNT16, LRRN2, CCDC116, HTATSF1, CTTN, JPH2, MBLAC1, KITLG, RPS28, MXI1, RAB28, PTGFR, KCNQ2, SLC25A30, TFB2M, CLEC11A, POC1B, RCAN1, ACBD5, VIL1, UQCR10, SLC17A8, MKRN2, GRIN2C, CCDC42, PCOLCE, KCNC4, PINK1, NKAIN3, LYPD8, FYCO1, GPR34, TPGS2, CCSER2, CACNA2D4, RAB13, RAD1, NIPAL3, EGLN3, SMARCE1, MROH7, THUMPD1, AK5, MAP1B, RNF7, UBTD2, COXFA4L2, MEDAG, BLOC1S5, SH3PXD2A, FREM3, SNCAIP, CNRIP1, EFNA2, C1orf122, NFYB, THAP12, KY, SETD3, ART4, HOPX, NAP1L1, CRP, ISOC1, FLRT2, PARD6G, MYZAP, RIOX1, CSMD2, MRPL46, NEU4, RASL10B, TCEAL1, UCP3, UBE2W, GCAT, ITGA11, LRRC58, KCNH4, TRIM2, TIMCC, LRRC10B, RAB11FIP5, DDB1, TPMT, SUPT4H1, QDPR, VAT1, CSPG5, GTF2H5, ATP5F1C, NCAM1, FOXO4, INMT, KIF26A, GUCY2D, AGGF1, ARL1, TRIM71, SHISA2, EVPL, CPS1, CDC20, FBXL16, VPS37D, CAVIN2, SF3B5, USP46, FHOD3, RELN, CHPT1, SYNCRIP, RRM2B, PHPT1, TMEM132B, TRIM67, MUC13, PDHA1, SLC10A2, STON2, EPB41L4B, ZFHX4, PRPS2, C1orf21, SNRPD3, IDH2, RPL9, MSC, DLK1, BOLA3, NFIA, DENR, DACT2, TBX4, MID2, RORC, HTRA3, SNX9, NUAK1, PRRT3, NEXN, HNRNPL, TMEM167B, HEYL, ANAPC13, DPM3, CYP2E1, KRT9, COPS2, RHO, ZNHIT6, DTWD1, SIRT5, SMIM14, EXOC3, ARHGEF10, EXOSC6, FMC1, PRKD3, YPEL3, FAM3C, BEX3, SPTSSA, BEST3, CYC1, WWTR1, NUMBL, SWSAP1, ADD1, ELOB, SAYSD1, SLC25A51, C1orf216, ACBD6, ALDH1A2, AARD, C1QTNF3, CRLS1, ST6GALNAC6, BEND3, SPIN1, THNSL2, FGF1, OPRD1, JAK1, COX5A, RPL22L1, LPAR4, MYO1A, CCT2, CCNG2, SLC7A11, RPA3, TRIM66, EEF1AKMT1, RPS10, LIMCH1, BACE2, MRPL34, EGLN1, SET, ALOX5, SSNA1, NCALD, EIF4G2, AKR1B1, SOBP, NXN, TIPE1, ABHD4, ACTN1, ANKRD63, METRN, CRHR2, DIRAS2, RPL17, CLNS1A, REX1BD, ANXA5, FAHD1, ARHGEF3, GIPC2, ADSS2, LGALSL, MEST, AMOT, ETV1, DDR2, DHDH, MTMR10, YEATS4, EIF3A, SELENOH, CRYAB, CETN2, DGKB, NDUFAF4, TFAM, PCDH8, RPL13A, NDUFA6, COQ7, LRRC20, MEOX2, AKTIP, SFRP2, CUL2, RPL35, ARL4A, UBE2Q2, PGLS, PBK, CBX3, BRMS1, GPRASP2, CDC42BPA, GNAO1, SNRPF, IVD, IRF6, CCS, SPMIP6, CDC6, OIT3, FLRT1, VAMP7, HSPB1, KHDRBS3, CBX5, BPIFA1, KRT19, MAPK10, HPCAL4, RDX, PGAM1, ADRA2A, GPSM2, VIM, SMARCA1, SLC36A4, CCNY, WT1, DYNC2LI1, RBM8A, RGS8, SEPHS2, SORD, KBTBD13, GNA11, RFLNB, LIN7C, FGG, RPL14, MC1R, SRRM4, NAA10, TMEM65, CBX6, TMF1, GUCY1A2, ENPP3, SOD1, CPE, SPTAN1, PRKAR2B, EMD, DCTN1, SNX21, SNTA1, ARK2C, POLR2D
Column: mmc2.xlsx-Sheet1-Mm_SARS-CoV-2_DN

Genes (830): SLC1A5, CSF1, CREBBP, CPEB3, PARP8, TTC21A, ARHGAP30, ERRFI1, MX1, USP15, LMTK2, RNF111, PLAU, HELZ2, FZD5, PER3, ITGA2, ANKRD1, CCSER1, BCL3, ZNF654, ATP10A, ATXN1, PML, ING3, NOTCH1, EPC1, GRINA, MDM4, RFX7, TNFSF10, HBEGF, DTNA, KIAA0753, GPATCH2, ZFP36, PTK2B, PER1, TLK2, FBLL1, CDC14A, ZNF35, EFNA1, RNF215, MAB21L3, NT5C3A, CHD9, IER5, OPTN, ATP13A4, NFKBIZ, PRSS36, WHAMM, NR4A1, ALPK1, CIART, MET, LGALS9, CCDC17, IL6, IFIT3, CHST3, PLEKHA4, WTAP, B4GALT5, GTPBP2, ITGAX, NR1D2, RBM5, TYW5, RCAN1, TNF, NUAK2, ZNF34, IFNLR1, KDM6B, DLGAP1, COL4A2, SLC6A12, TRIM14, SHISA5, ZNF274, RND3, POLR3A, PARP10, RBM15, DUSP8, DENND1B, CLIP3, LNPEP, INO80D, ITSN2, CMPK2, PLPPR3, ARHGAP31, CYLD, ZNF627, SEMA4C, NOCT, NEURL3, ZBTB11, FHIP1A, GADD45A, SHROOM3, CTSO, UBR4, RASGRP1, RNF213, CHD2, ITPKC, MXD1, TRIM16, ZNF267, RBM27, DZIP1L, SPECC1, CHD7, PHACTR2, KMT2E, ZCCHC8, FUT1, BDKRB2, UBD, GSE1, PLAUR, LHX2, MIDEAS, ZRANB1, LIF, ZBP1, CLK4, FGD6, COL11A2, SLC71A1, SEC24A, ARRDC4, INPP4B, RGS20, CMTR1, DIDO1, FAM193B, HES1, FOXO3, IER3, DUSP1, LRRTM2, SP110, RAD52, MIER3, ATF3, CHAC1, NUAK1, CDC42EP3, SP100, ZNF57, MTMR3, LRCH1, SBNO2, DNAH17, IL15, ARAP2, TRIM25, ARID5B, GRB10, SCHIP1, SH3BP4, CDK17, PIK3AP1, FOS, CLK1, KLF7, SLC1A3, IFFO2, IL2RG, MAP3K13, KCTD13, AHRR, ZNF44, MEF2D, MAFG, SOCS3, SESN2, CDC42EP2, THEMIS2, USP6NL, POGZ, BDNF, PPCDC, ATXN2L, P2RX7, DCLRE1C, NLRC5, ZNF471, LAMA5, UGCG, KLHL15, COL16A1, TAP2, TLR9, HAP1, CLIP4, ARID3B, ELK4, FRMD6, FGF2, ACHE, ZCCHC2, SMAD7, ICAM1, IRAK2, DLL1, MED12L, USP31, ART3, C1orf74, OSGIN1, IRF7, PPP1R15A, SEMA3A, SLC20A1, LYST, RUNX3, DUSP4, CCN1, ZNF280D, FNDC3A, C3, ZC3HAV1, TNFRSF9, TSC22D2, ZBTB21, UCKL1, SNRK, ZNF276, XBP1, RHOB, GABBR1, EPSTI1, DDIT3, PPM1K, ITPRIP, HYDIN, TYMP, RYR2, ZNF507, SAMD9L, ANGPTL4, AFF1, PTBP2, TNFRSF14, CH25H, ZNF79, STX11, BCL2L11, HPS5, PLCXD2, WSB1, BAZ2A, MUC4, EPHA4, MOV10, KIAA0040, NFKB1, BTG2, SLC23A2, DNMBP, SLC25A25, NFKB2, NECTIN4, CXCL10, ARID3A, ENO3, NAV2, ABTB2, CARS1, CTSS, ARID1A, CEP350, KMT2B, NT5E, PTPRE, ACTN2, TNFRSF10A, ATP1B1, ARHGEF38, EDN2, IFIT5, AMMECR1L, ISG20, TUFT1, AKAP9, ZEB2, EEA1, LDLR, ACKR3, MAU2, ARRDC3, KLF2, ADRB2, ZSWIM4, AFF4, SUSD6, NFKBIE, ZNF543, IKBKE, JMJD1C, ELL2, RELB, SLC26A9, FHOD3, PTP4A1, JUNB, HIVEP2, ARHGEF28, DGKE, ITGAM, KIF26B, ARHGAP40, FOSL1, PPP1R3B, RAP1GAP, SPRY2, GBP5, SMCHD1, ITGA5, DLC1, RICTOR, NCOA7, SLFN5, METRNL, DUSP2, ZBTB20, KLF10, RNF39, ZC3H12A, KRT80, PIM3, FOXO1, USP36, GRAMD1A, IFI35, HAVCR2, GNA13, SLC37A1, CPEB4, CXCL17, PLEKHG7, RSAD2, CCNJ, PIBF1, CCL2, RAPGEF2, LURAP1L, PROSER2, SOD2, PPARG, USP18, ZNF516, FLCN, POU2F2, MORC3, RUNX2, ZNF75A, DISP2, INTU, NAA25, ADAMTS6, RLF, TEP1, AKNA, ADAM8, ZNF567, PPP1R15B, NPC1, N4BP3, GEM, MCL1, ISG15, RASSF4, IFNL1, C22orf23, PPM1J, ZNFX1, CBLB, KANSL1, GPR132, PRDM15, SLC6A14, BACH1, CSPP1, ETS2, KDM6A, TAF1D, GBX2, CLCF1, TTC6, GRAMD4, IFI6, SPTLC2, ERCC6, ITGB8, ZNF2, TOR1B, MAFF, ZNF597, ZNF503, RHCG, STX16, SMURF1, BMP2, LTBP1, TIAM2, SH3TC1, AREG, CNKSR1, DAB2IP, ALOXE3, YTHDC1, COL4A4, SOWAHC, STK40, MTF1, SNIP1, PRICKLE2, MEIS1, BCAR3, VEGFC, DUSP16, SGK1, NEDD9, DIP2C, DHX58, EGR1, RAB12, USPL1, YOD1, ZC3H12C, TGIF2, RAD54L2, ZNF823, ALS2CL, PIWIL4, INTS6L, BATF2, LARP1B, ATXN7L1, FOXN2, PLK3, BSN, OAS3, TNC, PDZD2, XAF1, RUNX1, ADAMTS9, CREB5, IL15RA, ARID4B, B3GNT5, RIPK2, GPBP1, ADORA2A, GRHL1, OGT, NAV3, SZT2, NFIL3, TMC7, REL, SPRED3, HLA-DOB, BST2, ARHGAP17, LIG4, MLKL, POU6F1, KCNJ15, TENT4B, SH2B3, GPR176, ZNF217, SRGAP3, KMT2C, UBA7, SH3RF1, MAFK, USP42, PLA2G4C, KRT17, PTGS1, PEAR1, MOB3C, CCN2, NCEH1, IDO1, CHRNB1, IL4I1, KSR1, SYTL3, IFIT2, SACK1G, TTC39B, ADAR, TNFAIP3, CCL5, ADCY4, RAPH1, CXCL11, THBS1, ZBTB35, BACH2, ZNF441, PARP14, TREX1, MTMR10, ZC3H7A, LEPR, TTLL11, PFKFB3, PLXNA2, FAM193A, NOD2, URB1, IRF2, KDM7A, OAS1, USP43, FBXW7, ANKRD33B, RBMS2, PVR, CX3CL1, ZNF14, TNFSF15, ZSWIM6, ZBTB49, PPP1R18, ZZEF1, AEN, DEPP1, B3GNT2, PXDC1, CREBRF, RFX3, ABCC1, HSPA13, TAGLN, TNFRSF10B, CILP2, SNAPC4, ECE1, CXCL8, SEMA7A, DCUN1D3, SPRY4, SERPINE1, CHST11, PRMT2IP, ERN1, ARHGAP26, TDRD7, ANKRD23, IFNGR2, IFI44L, FHIP2A, RASGEF1B, SFTPB, TAPBP, GOLGA8A, ETV3, TTC7B, SLCO4A1, CYP1A1, RASAL2, CCDC157, SPAG1, IL18R1, SAMD4A, SCYL2, FAP, TRIB3, CITED2, TBC1D8, SLC25A37, TAP1, ATXN7, IRF5, CDK18, CPEB2, STARD13, PRSS8, ZNF142, BIRC3, PHLPP2, FRS2, RBM33, CNST, PRTG, AMOTL2, FILIP1L, TRAFD1, NR4A3, GZF1, TGFA, CCNT2, CLDN4, ADM, TBC1D9, RUFY2, ZSCAN25, CD69, SLC15A3, NFATC2, IFNAR2, IFIT1, SDC4, INHBE, RBBP6, DYRK1A, PRKCE, EGFR, LRIG2, TIPARP, L1CAM, HIVEP1, EPHA2, KDM5B, TMEM51, OTUD1, FRYL, DUSP10, TICAM1, DNAJA2, CXCL1, LAMB3, PLK2, OSTM1, MEF2A, MUC1, VEGFA, MTM1, IL11, SRFBP1, IL10RA, CPT1B, SAMHD1, ZNF827, SLC7A5, INTS6, USP25, SNX16, IRF1, OASL, PTPN21, ZNF614, HEATR9, FNBP4, IRF9, RIN2, AOC2, GRK3, ABL2, NR4A2, MID1IP1, PLAC8, NRBF2, PPRC1, IL1A, MYSM1, PTPN14, TET2, NOS3, TBC1D22B, KAT6A, RIGI, NFAT5, GK, C2, ZSCAN31, DDX60, ZBTB46, TNRC6A, ZNF3, GPCPD1, FLRT3, TNFRSF1B, FOSB, RAB30, PER2, DUSP5, RYBP, PTAFR, NFKBID, SLC3A2, LATS2, PELI1, ATF7IP, CHIC2, MAML2, LRP2, NABP1, GTPBP6, TAF4B, PIK3CD, KLF11, BRAF, SLC7A1, INHBA, SENP7, PTX3, CSRNP1, ATAD2B, TRAF1, COG3, HCFC2, PDZK1IP1, RGS16, OSMR, PDE4D, INSR, GPR37, IL18, CD38, CSNK2A2, TMPRSS2, PTGER4, SIK1, TRIO, SLC22A15, SYNJ1, PIP5K1A, SH3BP2, ZBTB43, TNIP1, CCNL1, SLC41A2, C1orf116, NR6A1, ATF4, ARRDC2, ITGAV, TRIM21, PRDM1, SMG1, E2F3, KLF6, SPEN, N4BP1, RTP4, TGFB2, RHBDF2, STAT2, BCL6, TLR3, PDE4B, EHD4, CYP1B1, NPR2, RUSC2, DAAM1, SLC9A8, SIX4, USP37, F3, GPRC5A, MAP3K8, SLC35G2, ATP8B1, NR3C1, RAP1GAP2, GBP1, JUN, TANK, AGO2, MYCBP2, CD274, NKX3-1, ZNF292, GATAD2B, IL12RB2, TRANK1, ZNF317, ZNF547, GADD45B, FBXO38, LAMP3, GCH1, CREB1, TET3, JARID2, SASS6, DTX3L, ANKLE2, NR1D1, DENND4B, RBM12B, HERC6, NOD1, EDN1, KLF4, NFKBIA, ST3GAL1, PSTPIP2, FRMD4A, MARCHF1, PIM1, SCAF4, UBE2L6, VCPIP1, TMEM140, BHLHE40, RNASE10, CD22, NOAZFP, IFI44, EVC2, ZBTB10, XDH, SERTAD2, GFOD1, CFB, FGD4, IFIH1, TLR6, PARP12, VCAM1, PLAT, DDIT4, CXCL2, ANKRD12
Column: mmc3.xlsx-Sheet2-Unnamed_2
Caption: of 1,467 consensus genes (833 upregulated and 634 downregulated) were found (Figure 2C and **Table S2**)  Table S2. Consensus SARS-CoV-2 DEGsConsensus DEGs (833 upregulated and 634 downregulated) which are differentially regulated in at least two out of the three studies (human Calu-3, non-human primate [VeroE6] cell lines, and a mouse model [Ad5-hACE2]). Also included is the “core” set of 147 DEGs (106 upregulated and 41 downregulated) dysregulated in all three studies

Genes (633): HMGN1, SACK1D, MAGIX, BLOC1S5, CTNNBIP1, RPS15, PKIA, PLA2G12A, ONECUT2, FABP4, DCDC2, TMEM80, ABHD14A, AP2S1, IVD, UQCR11, MPC1, H2AZ2, ARL1, DDB1, PRKAR2B, ATP5PD, CNPY2, MEDAG, SFRP4, SOD1, GAMT, CIDEC, ZCRB1, NDUFA2, VASH1, COG4, NRGN, RPGRIP1L, ATP5F1A, KRT19, KIF11, TPM2, UGDH, ALPK3, NTRK2, ASRGL1, MYH10, RAD1, DPCD, ATRAID, SIRT5, TGFB3, SMO, STARD7, DMAC1, TMEM50B, ECI2, RPL41, BCL7C, ACBD5, GSTM4, PGAM1, TMEM138, ACAA2, KANK2, ECHDC1, IQGAP3, TRIB2, VIM, CALM3, LDHD, SHCBP1, ANXA5, PLLP, TMEM143, SELENOH, FBXO2, LGI2, SMIM24, NDRG2, DPYSL3, BCKDHB, SH3BGRL, IL11RA, VPS37D, DSP, MCM7, SRP14, NUF2, NEDD8, GSTT1, RAB4A, TIPE1, TOP2A, CRIP1, CCDC167, MBNL3, KCTD17, NT5C3B, TPGS2, ANO7, CETN2, PRKDC, REX1BD, HLA-DMB, METRN, GPM6A, ATP6V0A4, NUBPL, ALCAM, EIF2B1, ARMC2, PIMREG, GMCL1, ATF6B, PGRMC1, GNG11, SPRYD7, RIOX1, CKS1B, HSPB1, LYSMD1, CPE, RAB9B, TCTA, CMBL, MRPL43, AKR7A2, KLHDC9, SSNA1, TUBB, PRDX4, BAG2, SRI, PYURF, VCAN, RNF5, TM7SF3, CGREF1, RPS9, PCBD1, TWSG1, FAM171A2, NDUFA5, HAGHL, HNRNPAB, SIVA1, SAMM50, PIH1D1, PPIA, SGO2, ATP5MF, SSBP3, B3GALT5, MBLAC1, ATP6AP1, LBR, KIF12, RAB23, PDZK1, CHCHD2, TMEM67, SNRNP25, CREBL2, PPP1R14A, TMED2, TUSC2, TSPAN6, CCDC184, ANXA4, CENPF, GMNN, TFDP2, AMBP, CRYM, NDUFB2, PAXX, LRRC20, FMC1, SC5D, CCNG1, NPM3, PHPT1, SELENOF, EXOSC6, MAOB, SUCLG1, NTN4, SMIM10L2A, ETV1, FAM3C, METTL26, NOP10, TOMM5, CISD3, KPNA2, PELI2, CYB5B, KCNC4, CRYZ, DPP3, CDH6, ANLN, OST4, HMGCS1, ATP6V1D, GPC3, OXCT1, CHRNA5, CYS1, PJA1, SPTBN2, DNAAF19, STMN1, SHQ1, NDUFS6, CAPN8, PDGFD, COX5A, CENPX, MXD4, DHRS1, PIK3R2, QDPR, KIF20A, NDUFA8, TSR2, CLU, SUCLA2, RNF128, SLC46A3, PDK2, CNN3, DPM3, MIEN1, HR, STUB1, CENPB, MACROD1, CAV2, KIF4A, ARHGEF9, NPC2, SPP1, ABCC6, RCBTB2, FOLR1, MORN2, CTSC, CAT, CDCA3, STK32A, LSM8, NXT2, COMMD4, DAP, GATM, UQCR10, AURKB, MDH1B, ELOB, NIPAL3, NPC1L1, ERG28, ENY2, RND2, TIMM8B, IFT25, RNASEH1, PARD6G, SMIM1, SYNM, MBD3, PCOLCE2, FUCA2, CAPS, CROT, SURF2, PGM2L1, ALKBH6, PCYOX1, SCARA3, FUZ, CALML4, VDAC3, PEPD, TRMT112, ALDH6A1, SEPHS2, MAPK8IP1, SCN4B, MFSD1, BRMS1, RERG, CYB5D1, COXFA4, CYB561A3, ACOT6, GLRX5, RACGAP1, PRDX2, SPEF1, SNRPA1, ECH1, CAVIN3, TXNDC17, TLN2, CCNB1, NEGR1, ISYNA1, DGUOK, B3GLCT, TRIP13, KIAA1143, MSRB3, ARRB1, SWSAP1, DMBT1, PALM3, FAM229B, KHDRBS3, DOHH, PLCD1, SCP2, MANEAL, NUDT7, NREP, PIERCE1, CDC20, NPHP1, LAGE3, CCNA2, PSMB5, FNDC10, CSRP2, SVIP, MMAB, GLDC, CYP2U1, HIBCH, TMEM250, DLGAP5, LMNA, DUSP19, CAPN6, BANF1, CHADL, EPHX2, SLC12A5, PET100, TMEM218, CELF5, SELENOP, GALNT16, ISOC1, NT5DC2, RIDA, GLYCTK, MPV17L, MDH1, SNTA1, EPHX1, PHOSPHO2, PARK7, CCDC18, COPS6, RDM1, GLUL, HADH, PEBP1, BOK, IFT43, MNS1, NPL, CAMK2B, COPS9, TM4SF4, HPGD, GPNMB, SMAD9, NDUFAB1, ATP5F1C, SNRPD3, MVD, ONECUT3, DNAJC22, BEND6, HACD1, RAB40B, EMP2, CDC42BPG, PAIP2, ASIC1, TCP1, GGCT, CALM1, TMEM107, TMT1B, CLYBL, GBA1, PTOV1, TPPP3, FKBP3, IGFBP6, AHCY, PBK, HSPD1, UPK1B, HMGN5, FBXL15, DCTN1, CCDC34, GPR137C, CFAP45, CLPP, MGME1, DBI, ACSS3, RFLNB, DUSP23, AMACR, FAIM, ETFB, NHP2, ANAPC15, MPST, CSPG5, OAZ1, FBXW9, ABHD17A, CMSS1, NARF, ATP5PF, CCDC198, C1orf53, LANCL2, CFAP184, RAMP1, RCN2, CASKIN1, RAC3, VIL1, MRPL34, CDH17, LGR4, IMPDH1, ANXA6, RAN, CSDE1, TPMT, LYZ, ACTN4, DMBX1, CUEDC2, CENPV, SMARCA1, AP2M1, IMP3, TMBIM6, MRPL51, ACAT2, CCNG2, FAM149A, NETO2, TRIM9, NDUFC2-KCTD14, NAA10, SPTSSA, ARL2, SPC25, TIMP2, S100A6, YWHAQ, NUDT14, ADRA2A, ELP6, MME, TUBA1B, CEP55, EML1, PANK1, FAHD1, CHCHD6, SFXN5, POLR2F, PPT1, CEP131, CHMP2B, CSNK1G2, BAD, ANP32E, ERH, ZNF428, ALDH7A1, ENDOG, AADAT, LMLN, PAIP2B, PRKAR1B, JUP, KCNMB4, MIMS2, RNASEH2C, PSENEN, COX6A1, RRM1, IGFBP3, SERF2, CDCA8, IGLON5, PAPSS1, COX5B, TMEM126B, OAT, ADD3, MCCC1, SFR1, FBXO32, TMEM106C, WDR46, CTDSPL, CDKN3, CDKN2C, DYNLT3, ELFN2, GCSH, CDCA7, TMEM14A, KLC4, CDC6, C1orf115, FZD2, CRYAB, SRM, EFNB1, MYB, CHRM3, PCDHB2, DUT, GPSM2, NCAPG, PPP1R14B, SMARCE1, MACROH2A2, GTF3C6, CAVIN1, CETN3, C12orf57, ARL6IP4, APOC1, SLC36A4, NUDC, FKBP1A, SMOC2, HSD11B1L, TMT1A, CERKL, DAD1, COX8A, C2orf81, CHRDL1, IDH2, ANAPC11, ATP5MC3, TMEM256, TMED10, PRDX1, TMOD2, GNG10, ENTPD3, GCAT, PRPS2, POLR2L, UFC1, BEX3, GIPC2, ATP5F1D, PXMP4, NDUFAF8, CLDN2, SAC3D1, SEPTIN6, CENPA, COX17, TSPAN3, DARS2, PCCB, MCM6, ATP5F1E, C1orf122, MAPRE2, AGMAT, ALDH1A2, CRIP2, ZNHIT1, MAGED2, HLF, METTL9, SF3B5, PCLAF, PTRHD1, PAQR4, CLCC1, RCAN2, GALM, KIF18B, CCNB2, FOXN4, ALG14, ZDHHC6, MIF, UBE2E3, ABCG4, FOXM1, CYC1, NDUFA6, ARL3, CST3, ECHS1, NDUFA9, FN3K, NDUFB5, MRS2, RPL18, RANGRF, PRDX3, NDUFB8, GAS1, C9orf40, TMEM9B, TSPAN12, C14orf132, CLEC11A, KITLG, MGST2, TSPAN8, MRPL23
Column: mmc3.xlsx-Sheet2-Unnamed_9

Genes (106): CCL5, CCL2, NUAK2, CMPK2, CXCL10, NOCT, RUNX3, CLDN4, LDLR, IRF9, TSC22D2, FNBP4, NFKBID, FRMD4A, VEGFA, IFIT2, SEMA7A, SLC35G2, MXD1, ZNFX1, THBS1, CSF1, ISG15, NR1D2, NABP1, PPP1R15B, CLK4, ST3GAL1, CSRNP1, EPHA2, B3GNT2, C1orf116, PER2, IRF7, SLC25A25, CHD7, RIGI, EFNA1, TNFRSF1B, LIF, SDC4, SLC25A37, RUNX2, PTBP2, CCNT2, IFIH1, PER1, TRAF1, ATF3, HELZ2, ISG20, EDN1, TNFAIP3, CCNL1, TET2, INO80D, RSAD2, PLEKHA4, ZNF516, MORC3, ABTB2, IFI44L, RASGEF1B, ICAM1, ARHGAP26, ANKRD1, TNFRSF9, CLK1, PELI1, ERN1, ZC3HAV1, DUSP8, FLCN, TLK2, RICTOR, CLCF1, SPAG1, CEP350, MIER3, IKBKE, SBNO2, DHX58, SLC3A2, TMEM140, CREB5, OASL, HBEGF, DNAH17, ZCCHC2, TTC39B, AFF1, KMT2C, NR1D1, FNDC3A, CHST3, FAM193A, HERC6, F3, ADAMTS6, KLF6, IFI44, SOCS3, ETV3, JARID2, IFNAR2, ITPRIP
Column: mmc3.xlsx-Sheet2-Unnamed_17

Paper: PMC8020120 (part 4 of 7)
